Gene lists read by software from the paper's tables and supplementary files (Rummagene). Names were converted to human gene symbols, whatever the organism studied; row order is not kept.

Genes (11): CYP1A2, CYP2A6, CYP2B6, CYP2C19, CYP2C8, CYP2C9, CYP2D6, CYP2E1, CYP3A4, CYP3A5, CYP4A11
Column: v1.xml-Table_2-P450_species; v1.xml-Table_3-P450_species

Paper: PMC11609013
